Paper: PMC11268350
Gene lists read by software from the paper's tables and supplementary files (Rummagene). Names were converted to human gene symbols, whatever the organism studied; row order is not kept.

Column: mmc1.pdf-1-Unnamed_0; mmc4.pdf-10-Unnamed_0
Genes (27): TOR1B, MAFB, PNPLA2, ERLIN1, APOH, SREBF1, ARHGEF28, SERPINA1, INSR, HMBS, PPARG, TM6SF2, PNPLA3, TRIB1, APOE, ADH1B, COBLL1, GPAM, CENPW, FTO, GCKR, HSD17B13, EFNA1, MTARC1, MTTP, IL1RN, PPP1R3B

Column: mmc1.pdf-5-Gene; mmc4.pdf-14-Gene
Genes (5): PNPLA3, GCKR, HSD17B13, SERPINA1, TM6SF2

Column: mmc1.pdf-6-Unnamed_0; mmc4.pdf-15-Unnamed_0
Genes (7): APOE, EFNA1, APOH, ARHGEF28, HMBS, CENPW, TOR1B

Column: mmc1.pdf-7-Unnamed_0; mmc4.pdf-16-Unnamed_0
Genes (7): SREBF1, GPAM, COBLL1, PNPLA2, FTO, MAFB, INSR

Column: mmc1.pdf-8-Unnamed_0; mmc4.pdf-17-Unnamed_0
Genes (7): TRIB1, ERLIN1, ADH1B, PPARG, PPP1R3B, IL1RN, MTTP
